Gene lists read by software from the paper's tables and supplementary files (Rummagene). Names were converted to human gene symbols, whatever the organism studied; row order is not kept.

Genes (1762): EMX2, KIAA0040, PLXNB2, XYLT1, ITGA10, SLC30A2, AHR, KATNIP, TAPBP, EXOC3, TMEM176B, FIBIN, MRC2, IFI44, HIC1, FNDC3B, SLC34A2, C3AR1, CACNG6, GIMAP4, COL5A1, PTGFR, COX8A, AURKB, EPYC, MT-ND1, LAMA4, DLGAP5, COL8A1, ZNFX1, SOX18, LCK, SIPA1L3, LUM, CEACAM3, COL5A2, CD27, COL5A3, CXCL13, TP53INP1, CAVIN1, BHLHE41, LRATD2, SPARCL1, DDX60L, C1QL1, DERL3, NRN1, APOBEC3G, C2, JDP2, VTCN1, ACTG1, SPP1, CSAD, THOP1, ADAMTS1, SVBP, NRP2, TCF21, PNISR, CIT, TRIM22, ARHGEF17, GAS2, NCOR2, ADAM12, ZYX, TRIP13, MECOM, RNF152, RBP1, ATP6V0E1, APOE, ECEL1, MEIS1, HOXC10, KIF20A, DPP6, GPR34, ROBO4, PCSK5, PARP9, DOCK6, CCNA1, LMNB1, ITGAX, MGAT1, CYP4F3, TIGIT, SHANK3, SDF2L1, FSTL1, ADCY4, PRR11, SNORC, CSGALNACT1, STAT2, ZNF516, GJC1, MOXD1, COL4A1, CD79A, LUC7L3, LCN2, IDO1, RAC2, SLC16A3, SLC2A1, EZH2, FLOT2, TNS4, NUSAP1, ADAMTS9, MAL, WWTR1, OSM, TNMD, EEF2, ST14, HOXB4, CSF3R, KMO, ZBP1, KPNA2, MSN, KCTD12, ZFP36L2, DYRK2, PAX8, NCOA4, NUGGC, CIBAR2, CPAMD8, ADD3, PLXNA2, CD209, IL1RN, GDF7, MATK, SEMA3F, HK2, CFH, ECT2, ENO3, SELENOM, CALM3, CKS1B, HIF3A, GIMAP7, FOS, FMOD, SHISA4, TRIB1, OLFML2A, PSMB8, MPP1, NID2, CDKN2A, CHD7, NPAS3, CXCR1, OBSCN, ELN, TCL1A, HMMR, RNF130, RAMP2, KDM4B, PDGFA, NSG1, MMP14, PLEKHA4, URI1, DLL4, AFAP1L1, PAAF1, NEK2, HPN, FLT1, MYOD1, PLK2, GOLM1, NECTIN2, PWWP3A, CAP2, THEMIS2, COL11A1, CHD3, CKB, NCOA1, MT2A, SEMA3E, TNFSF13, MSC, GLUL, GUSB, ADAMTS4, TNNT1, SCPEP1, DCHS1, DES, ASRGL1, NPL, TACC3, GLI3, LRIG1, MFAP2, ARHGAP30, ATP1B2, GNG11, TNFRSF13B, FBL, LAPTM4A, KRT5, SLC9B2, CKAP2L, MTSS2, DDX60, S100P, TBX3, FBXO17, MX2, SDC1, UBE2L6, CD4, LINGO1, IRF4, CD96, PECAM1, PLEKHA5, PCSK1N, TPP1, KCNE4, POU3F3, F5, SSPN, TNFRSF17, CCDC102B, DEPP1, ARRDC2, RBM24, CD37, TSPAN18, FXYD6, PLAUR, CKAP2, ZEB2, SEL1L, ADRA2C, TSHZ3, ARHGEF15, PIK3CD, CD3G, DACT2, SPAG5, CDC20, MFGE8, DTYMK, COL2A1, SAMHD1, TMEM255B, WNT2, CSF1, FCGRT, DDIT4, CENPM, CLDN6, IKZF3, DIO2, TRIM21, PENK, CYBB, PCDH18, FBXW7, MT-ND2, TRIL, CPNE5, PODXL, RGS5, MDK, GUCY1A1, WSB1, CXCL12, TM4SF18, HSPG2, FCGR3A, DLC1, NIPSNAP1, EBF1, ZNF667, MFSD2A, FXYD3, RCN3, LRRN1, MSX2, CD2, IGFBP7, PTGDS, ITGA3, PABPC1L, TUBA1C, PCSK1, NTRK2, FGR, PCDH17, KLHDC3, CYGB, PAM, CACNA2D4, S100A12, GUCY1B1, MGLL, MYLK, DOCK5, GDF10, MT-ND4L, IGFBP6, LSR, RAMP1, PHLDA1, CIRBP, SPCS3, CLEC7A, COL6A2, PKDCC, NMI, CPS1, TIMM50, IL1B, RBP4, PDK1, CD38, SMOC1, PERP, HERC5, FXYD5, EDIL3, TUBB, CPVL, PIK3AP1, AQP9, AKAP6, S1PR1, RAPSN, EMILIN1, IL5RA, TM4SF19, CCND3, CCR2, ELF3, ZBTB18, KNSTRN, LAPTM5, IGFBP4, ADA2, CLU, ZC3HAV1, EMCN, SRPX2, LAT2, SMTNL2, FKBP11, HEPACAM, FABP5, MYO1G, RSAD2, YBX3, SAMD9, CLCN5, GNB2, MGP, CRLF1, HOXC8, SPPL2A, LAIR1, ATOSA, NUS1, RALBP1, BMP5, ADGRG3, TNNC2, ADAP2, ATF5, P4HB, COL6A1, TAC1, NR5A2, ABCA1, CTSZ, VCAM1, LHFPL2, GEM, FGFR3, KIAA1755, PDE5A, PIM2, SPAG4, TMEM120B, ENPEP, LDHB, FN1, HLTF, CLDN11, COMP, IRAG1, COL1A2, HNRNPA2B1, LOX, SFRP1, COL18A1, ACTC1, CALR, LY6E, CXCL8, HSPH1, ERRFI1, TNFSF10, RIGI, ITGA7, OGN, SOX8, SH3GL2, CHAD, HOXC9, OSCAR, ESYT3, ELAPOR1, RNASE6, SOX17, CDCA2, CD84, ERF, IQGAP3, ADAM33, PLCG2, ITGB5, BST2, RRBP1, OSTM1, ACAP3, KCNJ15, TRH, AVPR1A, ATP9A, CXCL16, SH3PXD2A, FOXJ1, MEF2B, FYB1, PCDH12, PELO, ABCC9, CDCA3, MYL9, KIF2C, MXD3, CA2, IRF7, ZNF428, CPEB4, ARHGAP45, FOXA1, COL7A1, CD109, THY1, MT-CO3, MTCH1, H1-5, TYMS, FBXO46, FGF7, SH2D3C, HOXD9, PLTP, LYN, MARCKSL1, SPCS1, EHF, CIC, MEFV, SAMD4B, NCF2, ALOX5, FNDC5, UBE2J1, TMEM200A, FOSB, WSCD2, EPPK1, H2AZ1, LRRK2, CST7, MYH10, PDLIM4, MATN1, SUCLG1, CERCAM, CEP128, CHRNG, SDK1, MATN2, ITM2A, CCNB2, CCNA2, LGALS1, TIE1, PEG10, IL2RB, MAPK15, TACSTD2, ALOX5AP, DAB2, APOL2, HSPB1, HERPUD1, COL15A1, PORCN, SHOX2, ANKRD27, ADGRA2, IRGQ, H1-3, AMPD1, NPTX2, FAM174B, FANCI, SOD3, TGFBR2, EBNA1BP2, SSR4, FGFR1, SYMPK, FERMT3, ODC1, JUNB, PTPRS, MAPK8IP3, ATP6AP1, PGR, HSPBP1, TIMP3, ETS1, CXCR2, SLIT2, CD163, COL8A2, SLC44A2, ECE1, SERPING1, PDLIM3, NYAP2, COLEC12, GBE1, IGF1, SMAD9, PLXNB1, H2AX, CTNND1, CTSC, PPP1R1B, ITGB3, CLEC11A, VSTM4, ICAM3, TUBB2B, GBP1, IGF2BP1, VCL, MYL4, HSPA13, TIA1, SPRY2, SLFN5, DCLK2, LAMA2, P4HA3, CLASRP, PHGDH, KLK8, NECTIN1, ZNF215, SLC2A3, GATA4, APOC1, IFI16, IFI6, SPON1, SERF2, ELOVL1, ADAM28, ECRG4, SERPINH1, S100A16, AFDN, ANPEP, EPS8L2, SYVN1, FCRL2, CYTIP, HMGA2, ZNF444, PVR, PHETA1, HES4, WNT7A, HAND2, PPFIA4, SULF2, FREM1, CD44, SIN3B, RASIP1, CITED2, SAMD9L, RHPN2, COL11A2, LGMN, ANAPC4, NKD2, VWA1, TRIM55, VWC2, RAB25, TNS2, FGF18, IFIH1, NR2F2, MZB1, TMPO, CENPF, HMCN1, OLFML3, MAN1A1, PLK1, TNFRSF11A, MS4A6A, LRRC32, NOTCH1, WT1, F13A1, ZNF22, LAP3, C7, SEPTIN11, IFIT1, SOD2, MAP4K4, B4GALNT4, B2M, SOX9, ADGRL4, OGT, WNT5A, RGL3, PIGR, GLRX, NNAT, ESR1, CYB5R3, CD248, CTSB, FOXP1, ERI3, ECM1, LST1, PTPN22, IFI35, XAF1, DTX3L, EPN1, MMP13, MT-ND5, S100A6, SASH3, SRGN, SEPTIN1, CD34, ITM2B, TRPM7, SLPI, NRP1, TPPP3, LIPA, CDH23, TAP1, PLPP1, FAM20C, SEPTIN5, KREMEN2, ZNF581, ITGB2, MT-ND3, DLX5, EFHB, STEAP4, S100A1, ADAM8, HCAR3, PTPRB, TAP2, TPST1, MUC16, PYGB, ZNF507, TSC22D1, COL9A2, INKA2, ADGRF5, CFAP107, LAMC1, SLAMF7, GTSE1, SMAD1, LRRC15, NEB, TCIRG1, RNF180, PDGFRA, MYL1, MCAM, SPC24, RYR1, THSD4, GALNT4, TYMP, CDK1, PLIN2, NCAPG, BMP8A, MEOX2, MNDA, SLC25A37, CENPE, BTG2, TROAP, FCGR3B, LHFPL6, CRIP2, NOTCH2, FFAR2, BIRC5, BGN, H1-0, SLA, SFRP5, MSR1, PHOSPHO1, ADGRE3, COL4A2, SERPINF1, IL2RG, MS4A4A, MACROD1, TMPRSS4, LAMB3, SPMIP6, ERLEC1, MAGED2, ESM1, SYBU, GPCPD1, DYRK1B, KDR, PCDHB2, EVL, CD7, OSR2, FCGR2B, NR4A1, APOBR, NUF2, STK17B, FSCN1, HMGB2, NDC80, CDC20B, ITIH6, KLK6, SLC12A7, TRPC6, DIPK2B, RASAL3, TMEM204, ANXA4, PLA2G2D, TNNT3, RGS1, DMKN, PCDH8, UQCRB, COL9A3, TENT5C, ALDH1A1, IFITM3, FPR3, PPDPF, FZD6, ADSL, FHL2, MFAP4, EPB41L2, NCAM1, GDF15, TMEM140, C6orf132, DPY19L3, PLAU, SACK1D, PLPP2, CHCHD1, CDH1, MMP25, SELENOK, GFAP, MS4A7, NAMPT, ITGB4, EYA2, SELL, HSPB6, CEBPB, ITPR2, CALU, ADAMTSL1, PRRX1, BIN1, COL9A1, PSTPIP1, LTBP4, TTK, ARGLU1, CDH16, SUSD5, CD79B, MMP11, DNM1, AQP1, HOXC6, TTYH3, HEY2, SLC27A2, TUBA1B, ITGA2, ELL2, PPM1H, TXNDC5, FRZB, TNC, PSAP, PGRMC1, H1-4, HEYL, PAPSS1, TWSG1, TM7SF2, C11orf96, SIRPA, NNMT, SPC25, NRK, KRT19, OCSTAMP, GCLC, ACE, MYO1D, ZNF460, PTPRF, ANXA7, POU2AF1, ATP6V1G1, CD3E, SELENOP, LITAF, CD300A, GSTP1, ST6GAL1, ZNF580, ESAM, GRB2, TNFRSF11B, MGAM, CREG1, MEI1, TK1, PRKAR2B, SYTL1, EAF2, ENTREP1, ENAH, EPB41L5, EPSTI1, LAX1, ANKRD29, GASK1B, SERPINA3, BMP1, FOXC1, HOXC11, NGFR, CRELD2, MUC1, TIMP1, ATP6AP2, AKNA, ICAM2, MYL6B, NME2, HTRA1, IFIT2, HOXA11, CFI, PTGIS, VWF, ERBB3, PARM1, KIF22, COL12A1, LTBP1, NID1, ACSL5, NINJ1, GPNMB, PAPLN, SHD, MID1, KCNC3, PDIA3, ASPN, YBX1, NES, EDNRA, L1CAM, RBFOX2, PLXND1, KIF18B, CCL5, ANGPTL7, PLOD1, MAL2, SHFL, SH3BGRL3, VWA8, SERP1, TREM1, PRC1, UGDH, APCDD1, TGFBI, ID4, MT-ND4, CYP17A1, HELZ2, COXFA4L3, MAN2B1, EGFL7, CYB5B, FTL, HSP90AA1, INSR, OASL, IGFBP5, CDH15, FGFR4, ACTA2, S1PR3, COL6A3, SFRP2, ATP2A3, SEC24C, CLDN5, HNRNPUL1, RRM1, IKZF1, EPHX1, TRAM2, ATP2B4, EGFR, ACTN2, PTN, NDUFV2, DMRT1, S100A4, KIFC1, TXNDC11, SKP2, LAMC3, ITGA6, SAT1, CTSH, HOXB6, RFLNA, S100A2, TNFRSF10C, FLNA, TNXB, PFN2, CPXM1, MMRN2, PDGFB, FBLN7, IVNS1ABP, GUCY1A2, FBXL16, ACAP1, ARHGAP9, ATP2A1, PARP12, AEBP1, HCST, CFB, PATJ, FBXO2, SERPINE2, BPIFA1, LRP1, MCOLN3, S100B, PCED1A, FMO2, ANKRD13B, UHRF1, C1S, CSF2RB, LUC7L, P2RX1, FRRS1, CLEC4E, MUC4, COX7C, NPC2, ANLN, PAPPA2, PILRB, IHH, DPYSL3, UCP2, CCR1, IFI44L, NLRC5, GNB1, ATRNL1, RAPGEF5, LOXL2, NPHP3, CST3, STK10, SLCO2B1, ZNF264, KCNN3, REXO2, SACS, GABBR1, PLEKHB1, PITX2, ZAP70, ANXA11, MYBL2, KLHDC8A, NKG7, GNS, SPN, RSRP1, LYZ, CDH3, FCER1G, IL1R2, SNRPD2, CXCL1, PPP6R1, NPNT, RASL12, SPARC, PRDM1, LGR5, ST3GAL4, MRC1, GNL3, CITED4, CLDN7, GREB1, TTN, GZMA, CEBPD, PROK2, CSTF2T, LCP2, MMP7, NTSR1, C1QTNF3, IFITM1, PLAGL1, SHISA2, ST3GAL1, CLPTM1L, G0S2, LIPN, PLBD1, GRN, ARHGEF1, NFKBIA, CALB2, LSP1, IL4I1, CDK5RAP3, FKBP10, CTSL, TAGLN, TMEM71, ATP1B1, PLA2G2A, UCMA, CD9, IRF9, NBL1, BUB1, ADAMTS2, EIF4E3, METRN, HYAL2, PRSS35, UPP1, PTK7, ACADVL, PRSS8, KCNA3, NDE1, TRMT9B, CSTB, UBE2C, SPATS2L, BMP6, FBN1, VAPA, SGCA, GABPB1, SCD, CACNA1G, SLF2, KDM4A, ASPM, APLNR, IGSF21, ADCY3, C1QB, ZNF579, SEMA5A, SNRNP70, TIMP2, SRPK3, DEF6, BLCAP, PLXDC1, CD99, SIRPB1, CTSD, ACAN, JAG2, WARS1, EPCAM, CEP55, APOBEC3A, GPC1, SIGLEC5, TSHZ2, FUCA1, SDHA, SLC37A2, AZGP1, EMID1, CALD1, FOXO1, CPM, TNIK, RUNX1T1, MXRA8, CTSS, PDCD6, FOXM1, CSF1R, EGFLAM, SYNGR2, RFTN1, CCDC80, AK5, FGFRL1, SYNE2, KIF4A, HOXD10, FAM171A2, POLR2L, C19orf33, CD53, SPI1, RBM6, SMARCA2, S100A10, PTPRC, ADM, TNNT2, VCAN, DSP, FOXL2, TMC8, CXCR4, KLRK1, KCNH3, TYROBP, CELF2, DCDC2, COA4, CKS2, DIAPH3, PRF1, MPEG1, LDB2, ARLN, ARL6IP1, HOXA13, KREMEN1, RGS10, CRISPLD1, TGFB2, PLSCR1, MPZL2, PNPLA7, P3H1, DPEP3, OAS2, IL10RA, EVI2B, CRISPLD2, EMP1, LAMA1, SULF1, ISG15, IFIT5, KRT23, ALDH1A2, CD68, SPINT2, FBN3, CAV1, CCNL2, CLMP, TXNDC15, PCDH19, IFI27, RIC3, PCBD1, DAAM2, S100A9, ANOS1, LMO2, PTPRZ1, GNPTAB, ERO1A, HOXA10, ENTPD1, CACNA1D, DUSP1, CA9, CKAP5, FLT4, PLEKHS1, PRR36, STAR, NFATC1, PXDN, H4C3, RBBP7, EPHB2, AKAP19, GAS1, HAL, XRCC1, MICAL1, CMPK2, EPS8, EIF4EBP1, PARP10, TRIM29, PPL, LAPTM4B, ADAR, CLEC4A, NSMCE1, PLVAP, JUN, JAG1, GTF3C1, ZNF704, CHRM1, OCIAD2, NRXN2, INCENP, SUPT5H, RESF1, SCUBE3, STXBP6, TMEM101, MSLN, TAGAP, GRB14, YAP1, MCEMP1, NPDC1, ISG20, TPM2, SERINC5, C5AR1, PLEKHG4B, TPX2, ADGRE5, PGA5, CD52, APOA1, PTCH1, RACK1, VDAC2, FOLR2, IGSF6, MSI2, PBX1, CXCL11, HSP90AB1, KIF11, STOM, GPR68, C1QA, CORO1A, CD81, TTLL3, ZNF83, TAF8, ANTXR1, NDRG2, MT-CYB, CNP, MYOG, OLFML2B, FOXP4, RTP4, HYAL1, ZWINT, SIGLEC1, FLNC, COL16A1, LMNB2, HERC6, ZMYND8, DEPDC1, ITM2C, CLEC14A, DEGS1, FMNL1, GGT5, SHISA5, LENG8, EIF2AK2, SLC25A29, MSX1, PLEK, CD47, PADI4, PEG3, BASP1, ADAMTS16, SUN2, SLC40A1, CP, ATF3, FDXR, NKAIN4, CYBA, CD24, PDCD5, MELTF, PRKACA, KLK5, HAPLN1, ITGA5, GLCCI1, CALCRL, HIPK2, OLFML1, LCMT1, GABRP, CAPN6, SLC12A4, TIMM23, PDGFRL, KCNJ8, HSD3B7, AIF1, MT-CO2, TREM2, CSPG4, DNER, RNF213, LGALS3, AGRN, CYSTM1, POSTN, MYO1B, MIA, ZNF385A, MT-ATP6, C1QC, MIA2, COL1A1, STAT1, LOXL1, ARHGAP4, PEAR1, PMEPA1, COL3A1, WLS, NEURL1B, BCAM, CDCA8, FGL2, TUBB4B, NFIB, IFI30, AFAP1L2, SCARF1, SNX10, MYO18B, PAFAH1B3, SEPTIN4, HS6ST1, CTXN1, SNX22, EBF2, ID1, GZMK, ARHGDIB, PLOD2, ACVRL1, LTBP3, IFITM2, NT5E, G3BP2, IL32, CNMD, CLDN4, OAS3, RGS3, MEGF10, PML, CPE, DNAJC10, THBS2, PRKDC, NRIP3, LEF1, KRT7, H1-10, MFSD1, TRIM14, PDIA6, HCLS1, ITGAL, HES6, ECSCR, ATP6V1B2, STAB1, WDR77, FBN2, MMP9, PRELP, CCND1, SEC24A, ACTN4, SMC4, MAST2, C1R, MXD1, MYBPH, SSTR5, MATN3, CDH5, PLEKHH2, BCL2L1, MMP2, GLT1D1, ZNRF2, SP100, ERICH5, HAVCR2, MKX, EDEM1, SEL1L3, ZFP36, CD14, DMWD, PCOLCE, SH3YL1, RHEX, NCAPD2, RAB3IL1, BCL2A1, CDH11, EZR, RUFY4, LAMA5, CUL7, PSME1, MYO15B, TNFRSF1B, KIRREL1, NCAN, PCDH1, MCM2, LAMB1, ASF1B, S100A8, OAF, ESPL1, KLHL41, FPR1, MEA1, SIGLEC15, C1QTNF8, XBP1, MYH3, SDC2, FCGR2A, ENG, IGFBP2, GRINA, PTGIR, CCN4, PMAIP1, ANXA2, CATSPERG, KCP, PRDX4, OGFR, OAS1, COL14A1, CD6, CREG2, CXCL10, LCP1, TNNI1, TDRD7, PYCR1, WIPF1, CENPA, TPM1, EVI2A, SLC11A1, APOL6, WDR6, SP110, ID3, PTTG1, PARD6B, NFATC4, CCRL2, WNK4, CD3D, SNAI2, CCR5, APOD, CYP4B1, GABARAP, PSMB9, SLC15A3, DNAJB9, GPC6, PARP14, CYBRD1, CLDN3, MIF, UBE2T, HSH2D, HOMER2, CAPS, TM4SF1, PRCP, ITGA1, HOXB3, MKI67, CHI3L1, TXNIP, PLAAT4, PRSS33, ISYNA1, SLC47A1, DCN, CTHRC1, DYSF, ATP6V1A, CYYR1, FCRL5, NAT14, MYL6, JUP, MTCL1, NPR2, GPC3, KIZ, ARHGAP8, ZNF385C, CD247, PRKAR1A, FCAR, ISLR, CD55, SNU13, SCNN1A, KLHL6, NDUFB9, NBN, CD8A, SEMA6B, HOXA9, H1-2, FGFR2, LAT, WWP2, DUSP23, TMSB4X, ATP6V0D2, NHERF2, NLGN4X, RRM2, MYL11, TRAF3IP3, ACVR2A, CD93, RNASE1, KIF12, CNPY3, OVOL2, PSMC4, FPR2, ZFAND3, SFRP4, USP18, TINAGL1, GJA1, PPP4R1, EMILIN3, MDFI, CXCL2, GPR183, VNN2, ENO1, NR2F6, BCAT1, VSIG4, IFIT3, RGCC, HTRA3, DLK1, TBC1D10C, JSRP1, DOCK9, SPON2, MT-ND6, ACP5, FTH1, INHBA, SOX5, TBX2, MLPH, SRL, ADRA2A, TGM3, PHACTR1, THBS4, MAFB, TRPM4, CRIP1, KRT8, LIMS2, PDGFRB, TNRC6A, ECH1, DPP4, MSMP, TMEM154, DCSTAMP, NCAPG2, VPS13B, CD74, WFDC2, PTPRD, A2M, EGR1, PAK4, UACA, SYAP1, KIF23, PLAT, BTG1, SMG9, MEST, TRIM5, SELPLG, EHD4, CAPG, CLDN16, CTSK, SERINC2, AKR1B1, NUPR1, PHF19, TEAD4, MID1IP1, EPAS1, TRIM25, CLDN1, SLC7A10, TOP2A, TOMM6, JCHAIN, FXYD1, NOTCH3, EFR3A, NREP, SERPINA1, FOXQ1, MX1, SHKBP1, PTMS, HJURP, PAMR1, ANKH, MAF, ZNF550, LGALS3BP, ARSA, CCNB1, BPIFB1, BATF2, PLEKHH1, CDK14, CELSR1, HMOX1, SGMS1, ADCYAP1R1, SEC11C, COL27A1, MXRA5, EMILIN2, NFIX, TMEM106C, FBLN1, CCN2, BEX3, USP8, JUND, PAX2, SUCNR1, KCNJ10, SCX, DENND3
Column: PATH-268-227-s002.xlsx-Table_S4-Table_S4_Top_cluster_marker_genes_identified_by_differential_expression_analysis

Genes (400): CYBRD1, DDR1, CGN, ANXA6, DSP, COL6A2, DSG2, FLRT2, ARHGAP8, PPDPF, PMP22, BGN, COL1A1, TOM1L1, SDC4, HTRA3, TNNT1, JAG1, AIF1L, LHFPL6, SORT1, NID2, MKX, COL16A1, HNF1B, NBL1, MFAP4, EPS8L2, NUPR1, PTPRD, C12orf75, PARD6B, CD99, IFI30, GAS2, EDNRA, FAM20C, DLK1, ITGB8, PTGFR, PCOLCE, MSLN, P3H1, ADGRG1, MXRA5, DES, CXADR, SPARC, SEL1L3, TMEM200B, PDLIM1, FAM110C, POSTN, NR2F6, SFRP4, ST6GAL1, SBK1, PLEKHB1, FBLN1, DCHS1, UCP2, FAP, RAB3IP, PROM1, NEDD9, CLMP, CXCL16, CELSR1, POU3F3, LAMA5, STXBP2, ADAMTS4, MYO6, MYH14, SLC34A2, RGL1, A2M, CPE, MMP2, CTSK, LRP1, KRT8, RUNX1T1, CLDN3, FRMD6, COL11A1, KRT7, EPCAM, APCDD1, PLEKHA7, FOLR1, OLFML1, HTRA1, COL6A3, RAB31, PRSS35, RHPN2, GLT8D2, LAMA1, MMP16, CKB, INAVA, TPD52, MAL, CLDN1, MDFI, RCN3, SNAI2, OCIAD2, RBP1, IGFBP4, TMEM119, BCL2L1, CYBA, VAMP8, OGN, STON2, PMEPA1, EVA1B, PATJ, CTHRC1, S100A10, ANXA3, DMTN, ZNF664, NKD2, EPS8L1, BMP1, OCLN, AEBP1, ELF3, ASRGL1, CCDC88A, NPNT, RAB3IL1, TSKU, KRT17, CYSTM1, SCARF2, DCN, TGFBI, LIX1L, CD2AP, DSC2, SFRP1, KRT19, VCAN, RDH10, VSTM4, ID1, PLXNB1, COL15A1, GLI2, COL18A1, ANGPTL2, TACSTD2, SPARCL1, GRB14, FKBP7, MET, EMILIN1, CLDN6, ZFHX4, C1S, LSR, SELENOM, ANXA4, TCF4, PDGFRA, PDZRN3, CILP2, TES, ERBB4, CCDC80, COL8A2, STOM, ITGA3, HOXB4, SPINT1, ABLIM1, CDH1, SACK1H, TIMP1, JPT2, DLC1, S100A16, DACT1, RELN, CPXM1, PTPRJ, DCDC2, PDGFRB, SCNN1A, IMPA2, GLI3, ISLR, PLXDC2, RBM47, CD248, EZR, PLAGL1, LGALS1, APLP2, SULF2, DDR2, EHD2, SNCAIP, KLF5, EPPK1, CDH6, PAX2, MYEF2, SYNE2, ENPP2, CNDP2, CRIP2, CLDN7, COL5A2, LHX1, MECOM, GLIS3, SPON2, SEMA3F, LLGL2, RHPN1, TRPS1, ST3GAL4, FGFR1, TRIB2, CREB3L1, ARHGAP28, DAB2, OSBPL10, PODXL, CP, RNF144B, FBN1, HOOK1, L1CAM, CRIP1, TNS2, LOX, TENM3, CD24, FBLN5, ADAM12, CPED1, MEOX2, LAMA2, COL14A1, SPINT2, ROBO1, DENND11, PRR36, CD74, LAMA4, PLSCR4, FZD1, WFDC2, HOXB6, CPQ, SPP1, CLDN4, COL1A2, COL12A1, ANTXR1, THBS2, ESRP1, MAL2, ASPNAT, RNASET2, EHF, MMP14, PPL, FGFR2, TRIL, PXDN, ZEB2, SLPI, LUM, PCBD1, PCSK1N, C6orf132, COL4A2, HIC1, AGRN, SH3PXD2A, NHERF1, ADAMTS2, GRHL2, C19orf33, NHSL3, PAX8, RAB11FIP4, P4HA3, TSPAN14, SRPX2, TMEM238, WWC1, LOXL2, ADGRA2, MAP3K1, TUBB2B, MAP7, LRRC17, FN1, PTGIS, ECI1, JAM3, SAT1, F11R, WNT7A, MME, MUC1, PKDCC, STX3, EYA1, EMX2, COL3A1, COL4A1, BCAM, EMILIN3, ITGB4, GPRC5C, FMOD, CDH11, EPHB3, JUP, CNRIP1, ADCY3, SERPINE2, NID1, RGL3, AFDN, SHMT1, CTXN1, NES, PLAT, DACT3, CACNA1G, PLPP1, NCAM1, VWA1, LAMC2, RASSF7, CFB, MARVELD1, GCA, PTPRF, SERPINF1, PCDH18, PRSS8, HPN, HSPB6, IFI27, LYPD6B, PERP, MMP15, COLEC12, OLFML2B, RNF144A, CXXC5, MRC2, TGFB3, SOX17, LRATD2, ID4, WIPF1, CHMP4C, TSHZ3, GAS1, KLHL14, ENG, MMP23B, SULF1, SHC1, NRCAM, LTBP2, SYNGR2, FLNC, OSMR, MGP, PRRX1, CD9, EGFR, COL6A1, LGR5, ELN, KIF12, COL5A1, FLOT2, TMC4, KDELR3, ZCCHC24, ATP1B1, MAP3K21, NPTX2, OAF, OLFML3, ST14
Column: PATH-268-227-s002.xlsx-Table_S5-Table_S5_Top_mesenchymal_and_epithelial_marker_genes_identified_by_differential_expression_analysis

Paper: PMC12805614
